Paper: PMC12568582
Source: Rummagene, which extracts columns of genes from supplementary tables. Genes are given as human symbols even where the study used another organism, and not in the table's order.

Column: DataSheet1.pdf-20-CXCL8_TGFBI
Genes (6): TNF CXCL2 CXCL1 NFKBIA CXCL5 CXCL3

Column: DataSheet1.pdf-20-ASCL2OLFM4
Genes (6): AXIN2 SI SLC26A3 LGR5 FABP2 MKI67

Column: Table1.xlsx-table_S2-Supplementary_Table_2_Gene_sets
Genes (205): PTPRJ CASP1 NOS2 ATP2C2 PLCL2 CXCL11 NCOA7 CCL20 ARRDC3 LGALS9C LTB SGMS2 RAMAC MSANTD3 LIF DRC10 DUOXA2 PLAU GBP1 ATF3 CEBPB DUOXA1 RARRES1 NR3C2 RIGI SP140L BIRC3 RPS28 SAV1 IL6ST NOXO1 TNFSF15 PARP14 SHH PELI2 CXCL10 IL17C PTGES RNF183 GRK3 NDUFV2 TRIM31 NOX1 NFKBIE SNPH LRRC31 RPL18A TNFRSF9 ETV7 IFIT3 STEAP2 DENND2B NCMAP IFIH1 LYN BEX5 TNFSF10 ITGAV TRERF1 CASP10 KRT6B MT2A SLC2A6 APOBEC3G TBC1D10A OAS3 CCL28 MMP7 RHOV AOAH IRAK2 RAPGEF5 AAMDC CD40 DAPP1 TMPRSS2 COL9A2 FGD6 BBC3 TNFAIP3 ICAM2 MTLN PMF1 SERPINA3 ZC3H12C DUSP16 IRF1 PIK3IP1 LRIG3 UBD DRAM1 TBC1D2B ARMCX1 CD83 EXT1 NAV2 TNIP1 ITGB8 NDUFA8 LAMC2 SLC5A1 ZNF169 CXCL2 NEURL3 CXCL6 FUT2 LYRM9 NINJ1 BIK NFKB2 MAP3K8 REL RCAN1 HIVEP2 ETV6 PDZK1IP1 C16orf46 SAA1 GXYLT2 CXCL8 PHC1 ATP1B1 CIITA TMC5 CSF1 NFKBIZ USP54 LCN2 ARHGEF35 SAA2 BMP2 IL23A IKBKE PDZRN3 SLC31A2 RNF19A TAP1 SPX PLEKHS1 CDKN2A STUM G0S2 SLC37A1 DOC2B CEBPD PI3 NFKBIA SELENOM CXCL5 SELENBP1 DUSP10 CX3CL1 SDC4 LAMA3 CXCL1 ASRGL1 CGAS CYLD SPECC1 TRIM16 CXCL3 SMO RELB TMEM92 SGPP2 PSTPIP2 FECH PLK2 MAFF RFX5 EDF1 STAT5A ETS1 CELF2 BNIP5 PPP1R12B LRG1 TNFAIP2 ZC3H12D SEMA7A KIAA1217 KIT LZTS3 RND1 SGMS1 IL32 IL7 TNF STEAP1 IGSF3 FRK IL15RA CREB1 NFKB1 IFNGR1 PDE8A CCDC88B TTC32 TRIM10 ICAM1 ZC3H12A CKMT1B AMPD3 CCL2 PHACTR2

Column: Table1.xlsx-table_S2-Unnamed_1
Genes (465): FOXM1 RPL3 KIF20B CD44 FANCI CENPM PLEKHB1 CD99 HMGN3 EXO1 CDCA4 ARMCX2 BLM GAMT RPLP1 BTG3 SKAP1 RAD51C BIRC5 TTC5 FAM216A RPS12 DNAH14 RPS29 GDF15 FRMD5 MTHFD2 CDC45 UQCC2 FAM111B GNL3 SAMHD1 RPL35 IFITM2 RPS7 ANXA6 TRIM59 HLTF PEG10 IMMP2L TEX30 IFT38 UBE2S PHLDA1 NAP1L1 DEPDC1 HELLS ZNF32 IKBIP RPL27 TYMS CFAP36 BUB1B H3C12 CCDC34 MND1 PAICS B9D1 CENPU EXTL2 TRMT112 CDCA2 C6orf52 POLA2 PABPC4 PSRC1 RPL37 RPS6 BEX4 ORC6 DCPS BBLN SRM HMGN5 NPM3 MIF RAB13 DYRK4 MT1X MELK CTPS1 STMN1 ABHD10 TRIP13 ADA MRPS26 ZNF589 H2AC20 RPL13 CFAP300 PXYLP1 ASCL2 SPDL1 STOX1 PPT1 KIF11 ABI2 KIF23 PMCH CENPO CIP2A DNA2 HJURP NUP35 MANEA HDGFL3 CLSPN RPL28 H4C8 RMI2 RPS18 RPL5 ATAD2 BCAT2 CEP78 ASB9 EMC9 MCM7 CADM1 MCM6 PSAT1 OIP5 EXOSC2 DMAC1 SH3GL2 TMEM243 DPH5 C5orf46 RPL39L CSRP2 FKBP11 FIGNL1 CUEDC2 SCG5 MYL6B PCLAF PRPS1 MIS18A CCNE2 CYP39A1 PUM3 KIAA1586 BEX3 AUNIP RPL34 WDR76 BEX5 AKR1B1 PTTG1 IL33 RPL37A TMEM9 C12orf60 RPL23 HMGB2 AHCY WDR54 NREP KIF18A RPSA2 ANLN UBASH3B IFT22 RPL12 RPS9 CMTM7 C1orf53 CCNB2 BCAS4 C4orf46 RGS10 MT1G ALKBH2 RFC4 RPS27A OXGR1 RDM1 RPP40 SMOC2 HMGN2 PACC1 CENPA CDCA7 RANBP1 PLK4 MLF1 H3C2 DMKN CBX1 SLC1A4 DYNLT2B ASNS UBE2C PRC1 ECHDC3 CDCA5 LYRM4 TMSB15B NCAPG2 RPS3 PUS7 COQ10A PLK1 LDHB ALDH7A1 KCNE3 ASF1B ERCC6L TNS4 RPLP2 RPL8 DLGAP5 RCBTB1 RNASEH2A RNASEH2B CLDN10 MPHOSPH9 SLC36A4 DCLRE1B DSCC1 HOXB9 CLGN TPX2 LYZ TUSC3 NEMP1 DTYMK ORC1 FBXO5 ATP6V0E2 RPL14 CNFN DDIAS SPATA7 IFI27L2 TCF19 TCEAL4 POLE2 SLAIN1 LGR5 DTNB PFDN2 LMNB1 GXYLT2 RRM2 GGH RPL10A TXNDC16 SKA1 RPL36 NUDT1 EEF1AKMT1 CCDC77 RPS3A DKK3 SHMT2 DUT CD320 RPL4 RPS24 CEP70 RPL6 CEMIP BMP4 CDKN3 TTK FHIT FANCD2 TIMM9 CENPN MAD2L1 IMPDH2 SKP2 EIF4EBP1 EEF1G LRRC20 THNSL1 GPX8 SMIM11 SNRPD1 IRAK1BP1 EPHX4 SH3BP4 LYSMD2 CHAF1B NUSAP1 RPL17 NME1 MNAT1 UBE2T RPS15 BRCA1 H2AC12 YEATS4 PDCD5 RBFA H4C1 BEX2 KIF2C RPL22L1 BYSL RANGRF GLS2 RPS23 POLR1E CHEK2 CHRNA5 RNF43 CENPK RPS14 MSH6 PTTG2 RPL26 BUB1 NOP58 NDUFAF2 PDCD2L TIPIN MCUB EEF1D HSPA4L LYAR AIF1L CENPH TMEM42 MYBL2 TP53BP1 XTBD1 MT1E SMIM29 IFT80 TK1 RUVBL1 BLVRA RPS11 SGO2 ACYP1 RPS15A GPN3 CEP55 SPC25 MCM8 MRPL55 RPL35A BRIX1 RPS8 TMEM39B H2AX LMCD1 NEK2 KIF22 RPL30 PRIM1 SLC39A8 IL17RB CMSS1 BBS10 METTL1 PIMREG H2AZ1 SGO1 BAG2 TCTN1 ARL3 BEX1 PKDCC RAD51AP1 TOMM7 SNRPD2 CCNB1 PARPBP ARMCX1 CLDN2 LY6E CYP4X1 NAA38 HAUS1 MKI67 CKAP2 NT5DC2 RFC3 FEN1 TGFBI VRK1 CYP1A1 SKA2 HACD1 BRIP1 SPC24 CDC20 ITGB3BP HMMR KIF20A GMNN RPL15 NUF2 ANKRD1 RPS5 PSIP1 EFCAB11 CIBAR1 AURKB MT2A RAD51 TACC3 CDC25C CENPQ CDC7 UCHL1 RPS2 ALDH1B1 PCNA NCAPG PMS1 MTFR2 LYRM9 DTL RPS25 UCP2 NDC80 PON3 GMPR KICS2 FSTL1 GINS2 CKS2 NXT1 RPL7A FBL SLC16A14 KNSTRN RAD54B GINS3 NME5 SELENOM RPL32 ZNF22 MAD2L2 GINS1 POP5 ERCC8 FANCG TOP2A RGMB RPL23A SCD5 ZWINT TGIF1 H2AC8 CDK4 NEIL3 TRAF5 CKAP2L PBK CENPF TSEN15 ADISSP NRGN RPS19 CCNA2 PRR11 PPAT CDCA7L TEAD2 SKA3

Column: Table1.xlsx-table_S2-Unnamed_2
Genes (360): ATP13A2 ALPI CDH1 CAV2 CPE SMPDL3A GUCA2A MMP28 ALOX5AP BTNL8 TM6SF2 HNF4G SPINK5 HK2 GCNT4 IL1R2 GTF3C6 ADGRF4 SLC30A10 MMP15 PSCA SEMA6A CYP4F12 ATOSB CA1 HLA-DPA1 EMP1 SYTL5 PNCK UPK3A SLC20A2 PCSK6 TM4SF20 MEP1A KLC4 PCDH1 CLCA4 TTC39A CARD16 ALDOB SECTM1 EPB41L3 PLLP CYP2C18 DDX60L HAVCR1 DRD5 MS4A12 SLC5A9 NRG4 SULT1B1 ACE2 SCAPER PNKD JUNB PLA2G10 HBEGF SLC26A2 SLC16A9 TBX10 DEFB1 ANPEP FLVCR2 PLAAT2 HYAL1 ADH6 GBP1 TLDC2 ABCB6 SLC3A1 AKR1B10 MYORG FUT2 GPT PTK2B SLCO2A1 ACP3 AXDND1 GDPD3 NXPE4 DENND5B BCAS1 SLC8B1 UGT2B15 HNF4A BMP2 GLYCTK PLAAT4 SELENBP1 SCIN FA2H DNASE2B CCDC152 PARP12 HLA-G UGT2B17 NHERF4 CASP1 SPINK1 SLC16A3 SP6 ANXA10 EHD1 SIRT6 PDZK1 TRIM40 PPP1R12B TNFSF13 HMGCS2 LAMA1 IL17RE ADH1C VILL TRIM36 OSR2 BHLHE41 AGFG2 SLC36A1 CEACAM1 ACOT2 PLBD1 PRKG2 HSD11B2 SAMD9 NHERF1 XKR9 PADI2 TMEM220 LIPC SLC25A20 POU2AF3 ALDH3B1 PAG1 HERC6 GDPD2 ENTPD5 SLC22A4 PDCD6IP HPGD EVI2B CYP2B6 MTTP MIA2 CIDEC PRRX1 ADGRF1 SULT1A1 ANKRD40CL CA2 DHRS9 IL37 MISP DDC MAP3K13 ABCA5 BTNL3 SLC23A3 HTR1D RIN2 BATF2 TLR3 KALRN DQX1 SLC39A5 ST6GALNAC1 CDKN2B HDAC9 RAPGEFL1 SELENOP LEAP2 PDE3A MYD88 SERPINA4 CHP2 SLC20A1 GPD1 CIDEB REN SLC9A1 UGT2B7 NDNF KBTBD11 SLC44A4 PBLD H2BC12 LAMB3 CYP27A1 EDN3 VNN1 PHYKPL CLDN4 CPEB2 RAB31 SESN2 SLC35G1 TCN2 B4GALNT3 SLC4A4 TM4SF4 SLC46A3 SSPN GBA3 RBP2 TRIM14 LDHD MEP1B COL17A1 HMOX1 ERAP1 EPHX2 NR1H4 CASP10 CEBPA SIDT1 VSIG2 TMED6 HRCT1 FABP6 RGS3 RAB6B C17orf78 TMIGD1 SEMA6D ST8SIA6 CPNE8 PER3 HKDC1 PDLIM2 AQP7 ECE1 MRAP2 CAV1 GUCA2B PHLPP2 SLC37A1 S100P B3GNT8 OAS1 SLC17A4 XDH LRG1 SI H1-2 DSC2 CEACAM6 PI3 FOSL2 CHRNA1 ERP27 CLDN23 SOWAHA ANXA13 CLCN2 AQP8 GGT6 TTLL12 SLC35C1 ASTE1 TLCD2 DGAT1 GAL3ST1 SHROOM1 ACOT4 SLC22A23 GPR15LG USP2 UGT2A3 ACVRL1 GALNT5 CCL15 MUC17 MYO1A MYLK SDR16C5 LGALS2 FAXDC2 IL2RG BCO1 TUBAL3 TAT SSUH2 MS4A8 CLCF1 PPP1R3G ARL14 ESAM PIGZ COL4A2 DDX60 MXD1 SLC9A3 ANO9 CDHR5 LRP10 CHST5 DPP4 JAML FABP2 ABAT SGK1 IL1RN ANK3 ISG15 CDHR2 BDKRB2 IQGAP2 IFIT1 AKAP19 CCDC170 FMO5 SAMD9L ABCG2 B3GAT2 LY75 CES2 ARSL DUSP1 STS LRRC66 TNFSF12-TNFSF13 SPSB1 PCK2 PLCL2 CCL14 RHBDL2 PLD1 SDCBP2 CEACAM8 MOGAT2 HSPB3 HSD3B1 PLPP1 BMP3 TUBB2A RHOD PAX8 NR3C2 ADGRG7 DMTN CEACAM7 MUC13 CAPN11 TNFRSF19 PDGFA PKP3 ENTPD8 ACTRT3 CYP4F2 CASP5 NDRG1 SLC15A1 PAOX DENND1A CEACAM5 ADTRP OTOP3 RIPK3 MALL TMEM253 MICAL1

Column: Table1.xlsx-table_S3-Supplementary_Table_3_Differentially_expressed_genes_in_Stem_cell_medium_upon_bacterial_stimulation
Genes (1010): TGFBI F2RL1 LSS GINS2 BBC3 MAK16 THNSL1 WDR76 HSPA5 PTPRF DCBLD2 TGFA CGAS SRGAP1 TAP1 CHMP2B ANKRD10 HAS3 ZBED6 DYNC1H1 ATF3 LIMK2 NFE2L2 PKDCC CLCN3 PRR15L MXD1 NR4A1 WDR35 PARP4 AKAP12 POLR3H FOXA1 PGM2L1 XPO4 STN1 PPTC7 RAB32 PPP2R5B PRMT5 GOLPH3L TRIM14 CD59 DUOXA2 NFKBIA BARD1 CORO1A ALDH1B1 IFNGR1 STC2 CCL28 RNF19B IL4R PHACTR3 ZNF367 GINS4 CNOT12 CKAP2 TBX19 IRF6 DUSP6 MRTFA MED15 POLR1A CLIC4 FAM13B MAPK14 TICAM1 KRT23 PSAP HS3ST1 SOS2 CDCA7L BCLAF1 MCM7 TNFRSF11A ZMIZ1 PIAS2 GTPBP2 GLRX RNF145 GLIS3 LIPH LACTB MMP7 MAK TNS4 PAM MAP3K8 LAMB3 SYNPO NOL8 PTPRN2 ID1 NCOA7 POF1B CFLAR IFFO2 RBMXL1 CD47 PPL ATP6V0E2 YOD1 HOOK1 ETS1 RAP2B CNTRL LRG1 TICRR RIPK2 HK2 RASSF9 MRPL3 RAP1B PARP1 SWAP70 FOXRED2 RABEP1 TXLNG EPB41L1 THRB TFF1 AP4B1 GBP2 LURAP1L ATP1B1 TFAP2A SERTAD2 ELF3 ALDH1A1 IL32 RUVBL1 TFAM MSANTD3 FBXO32 ARAP2 VEGFA APOL6 HLA-E CYTH2 FOXO1 PNPLA8 TBC1D22B RECQL4 CHRM3 TRAF5 LRP8 SLMAP GDI1 STAP2 KCNK1 SEMA4C ZC3H12A RRP15 ATR CLDN2 AP1S3 NUDT16 STK38L TES SH3RF1 CITED2 TCF4 UCK2 PPP4R2 BUB1B BORA TNFRSF21 CCNI STAT5A CHMP1B ETV6 POLR1G MUC12 LCN2 IRGQ TMCC3 FUT4 GPATCH2L ZFAND5 DSC2 RND3 ANG SLC16A1 KIAA1671 DDR1 FADS1 KPNB1 RETREG1 HELLS NFKBIE YBX3 IL6ST TMEM184B EXO1 WDHD1 C9orf152 BHLHE40 ZNF706 AFDN RTKN2 CSRP1 NT5E CTSE SAMD5 NDC1 LHFPL2 ZC3H12C TUBB2A BRPF3 LAMC2 SEC23A ITSN2 SIK1 TGFB3 PTPRJ NR1I2 TMEM245 PRKCSH POP1 RRP9 FUS EIF1 CGN TLNRD1 ERRFI1 POU2F1 ADAMTS15 RNF19A DUSP10 ARNT SLC44A4 ARL14 ITSN1 EIF2AK3 GAREM1 CDH7 GTF2H1 KRT6B LEF1 CHEK1 CCDC9B RNF125 PLAUR SDCBP B4GALT5 QSER1 USP53 FN1 TMEM127 MFHAS1 RIF1 PRRG4 PPP2CB REL AFAP1 SLC7A11 SRSF7 SCAF1 ICOSLG NUDT4 SYNGR3 CDR2 SIX4 STEAP1 CCL20 CCND1 LIF RCL1 WWTR1 DNAJC2 IGBP1 RAP1GAP COL17A1 PHACTR2 CBX5 TFRC GEM ILK DUSP8 RRM1 MSH2 IRF2BP2 DTX2 REV3L PLIN2 ANKRD1 BRCA2 GGCT EHD4 BCL10 CXCL1 HIVEP2 BNIP5 ERBB3 PLD1 LMAN1 CYP2U1 FAM107B EPHB3 IGSF3 TOMM40 AGPAT5 SLC37A1 TJP1 PCYT2 ATP10B EZH2 ALCAM GART HELZ2 STX12 RAB22A STXBP6 CDCA7 RAD51AP1 MACC1 SORL1 RCAN1 PEG10 TRAF3 APBA3 PLAU SERINC3 PCF11 IL1RAPL1 IL15RA HLA-B TBCEL ZBTB10 USP54 MSH6 OTUD1 TRABD2A NCK2 ARHGAP5 CLDN7 SOX4 WDR12 UGCG CDC42EP1 RFC3 ARRDC3 KCNJ2 RLIG1 SMAD3 PDZD8 F3 CHAF1A CCNG1 MAD2L1 TRIM31 RASL11A KCNK5 LPIN2 ITGB8 STK40 MORC4 MACF1 SLC28A3 MYB EXT1 CKAP4 TNIP1 CANT1 TC2N BIRC2 HLA-F SDC4 RASEF ADAM8 NUP35 NUCLEOLIN POFUT1 XDH NFKB1 BIRC3 CMIP UBTF LZTS3 HLA-A SH3BP4 PIP5K1B PSEN1 TP53BP1 TGIF1 ASCL2 NFIA DHODH CDV3 EEPD1 OGFR MAP7D1 RAB20 FEN1 CXCL2 TRIM69 TNFRSF10D CXCL8 RETSAT PSMG1 TRIM2 EHHADH LAMA3 PLEKHG3 TINAGL1 SOCS2 DUSP16 SIGMAR1 COBLL1 PNPLA2 BMP4 MCM2 SLITRK6 CLDN4 SAT1 P4HA1 FGD6 BACE2 ENC1 B4GALT1 IFRD1 PERP SQSTM1 MTMR10 HACD3 TNFSF15 VRK1 CTNNB1 TRAFD1 CYP1A1 DAPK1 KLF10 FGFBP1 IRAK2 TNFAIP1 BMP2 CD55 UPF2 FSTL3 ZNF703 EPS8 RNF11 HNRNPA3 GSTM4 FOSL2 IGF2R TNFAIP3 KIRREL1 FILIP1L DRAM1 PLCD1 GUCY1A1 PGGHG ROR1 OXTR ELOVL6 MAPRE3 SKP2 IFIH1 RFX5 CACNG8 RELA AMD1 EEF2 NOXO1 ANXA1 TMEM132A CHD9 HMGA2 CHAMP1 CIC XRCC3 TNFAIP2 PTBP3 RASSF4 HOXA9 SESTD1 PPP1R15A IVNS1ABP CLDN12 IFNGR2 BCL9L BRCA1 TRIM24 CPEB2 TPCN1 EREG ICAM2 TFPI TYMS NOS2 TACSTD2 SGMS2 SLC9A1 TMED4 FANCI KLF5 C3orf52 ARL5B FKBP5 CLIP2 MKI67 GDAP1 PNRC1 PPP2R2A PUS7 C2orf92 TRIB1 GRB10 DNAJB4 KHNYN CYB5D1 FA2H DFFA FRMD4B CENPF CASP10 PFKFB4 CCDC138 HPDL ESRP2 PHLDB2 EXTL2 HLA-C E2F7 BRIP1 CTDSPL OTUB2 REN FOS TRIM21 MCM10 PSRC1 NIFK FAM217B LRP1 BHLHE41 CEBPD CYP4V2 PTPRH MRTO4 ZWINT CLSPN MCM6 PPFIA1 SETDB2 SDC1 DAPP1 NUP155 IL18 ZBTB22 NTN4 TBC1D10A CXXC5 TNFRSF12A MCM5 MTHFD1 ZC3HAV1 ARHGAP31 UPF3A FBXL17 UNC119B RAB30 SBNO2 PI4KB VHL OSGIN1 POLQ XRCC2 PIM3 PAK2 PMAIP1 ARHGAP42 NINJ1 BCL3 CFTR JUN ZBTB21 ARID5B DEPP1 SRSF1 RELB LATS2 FRMD5 CD99 EEIG2 GEMIN4 UBAP1 SLC12A7 MAST4 DPY19L1 ZBTB5 ZSWIM4 LRIG1 STAT3 MKNK2 CRYBG1 CCNA2 CAV1 CIPC SAV1 ITGAV TRIM38 EGR1 ERCC2 TXNRD1 ARHGEF38 MTMR4 FEM1C ENTPD7 HSPG2 FAM111B NFKB2 TUBA4A EIF1B TNFSF10 CEMIP G0S2 STIL ECE1 GJB2 SLC25A19 MIS18BP1 CCNE1 PIGR HNF4A NAT10 SLC38A2 NUCKS1 SNPH ABTB2 PANX1 PPP1R14D B2M SLFN5 UBE2Q2 MT1X GUCY1B1 DDA1 PMEPA1 ZBTB18 SERPINB8 MMD MGLL SGPP2 BMAL2 IFNAR2 BDKRB2 UROS EZR RAC1 LMNB1 GPT2 CXCL3 GNPNAT1 SLC2A1 CASP7 LTB PML RIGI ICAM1 UBR4 PLA2G4C PHF3 PLK2 DKK1 CCSER2 ARHGAP29 PDSS1 DTL GLS PIEZO1 HDAC9 KAT14 HDGFL3 MYO5A ELOA LRATD2 SQLE ATXN7L3B LRIG3 CXADR TPP2 PAK1 DHRS13 ANXA10 TM4SF1 CYB5B CTSS APOL2 GLDC KIF1B CCNL1 SPINT1 KLHL3 CCN2 VMP1 CCNE2 QSOX1 NEDD4 LPAR2 BCAR1 RAET1L EMB NCEH1 SAPCD2 CAMKK1 FAM229A UBE2H NOP58 ZBTB38 CRISPLD2 ACTR1B PIMREG TM9SF4 ROCK2 CCL2 LIPG TRIM29 WDR26 CXCL6 RFFL ITGA6 CX3CL1 IFNAR1 MAT2A LIN7C TMEM139 MAPK6 UBC NASP HNRNPD ATP2B4 WBP2 PYCR3 CTTNBP2NL SELENOK SVIL CRB3 CCDC88A TMEM70 PALLD RRM2 CDK20 TNFRSF9 FSTL1 USP13 C1orf116 RIPK4 RAD50 DHCR24 MUC13 GCH1 LRRC75A ACTB ISX RHOB BAIAP2L1 GBP4 NFATC2 CENPU IL23A AHCYL2 NF2 ARID5A SERINC2 RAB38 MCM3 ID3 E2F3 IFT88 RAB8B AP3M2 MGAT4A CDK4 HNRNPDL FGFR2 KIFC1 CLDN1 MCM4 LAMC1 GADD45A NOX1 MAP1LC3B SEH1L GCNT1 CXCL16 PRRG1 GALE RAB11FIP1 SPTBN1 ARIH1 SLC46A3 KLHDC7A CFAP97 PAICS TRIP13 EPHA7 ADH1C IRF1 EFNA1 ZMYND15 CDC50A NOP56 AUNIP SLC7A6 PDIA2 TNFAIP8 CNN3 SEC24A CPEB4 PLEKHG1 CAB39 USP12 MMACHC CDCP1 BEND3 JAK1 APPL2 MAFF NFE2L3 ARHGAP11A GFPT1 NECTIN2 TMEM97 AKIRIN1 GRHL3 DNAJA1 CYLD CNKSR3 ST3GAL1 PSME4 AKAP1 KMT2E BSDC1 BTG1 GPX2 ATXN2L TNFRSF10B CXCL11 B3GNT5 TMPRSS2 TRA2B KLF6 KRT80 RAB9A DCLRE1A TM7SF2 PKP2 C9orf72 YWHAG CDC25A MYBBP1A CSNK1E PLEKHA1 WDR43 MGAT5 KIF13B LRRC31 SORBS1 BAZ1A MPV17L CYP3A5 SKIL BACH1 PTTG1IP PCNA RFC4 DNAJB11 H1-0 SAMD4A ERO1A GPRC5A IFT52 ITCH TRPV6 PDE4B RAB36 HOXB3 CDKN2B DKC1 SLCO4A1 MCM8 PDP1 GPR39 RHOV FAM220A GABRE EGFR TRIM15 KL NECAP2 ATP11B GCNT3 TAGLN2 ALAS1 TACC2 TPRN PPP1R15B MYO1E SGPP1 ZSWIM6 DUSP4 NET1 NABP1 CLDND1 CALCOCO2 RASSF6 SEMA7A ADRB2 OPTN PRIM1 PPARGC1B SLC43A2 SH3KBP1 DAAM1 JUND ZBTB1 TSC22D2 PIK3R1 TAPBP STK17A LYN TRIM16 SMURF1 GPR63 TFE3 PLPP6 SLC12A4 STK33 ASPH DDX39A AFAP1L2 ANKRD22 CREB5 MAP2K3 TPX2 NEDD9 ZSCAN31 RBL1 XYLB CEP120 MEX3C F11R P4HA2 EML4 CDC42EP2 SPHK2 CARD10 SPNS2 QKI AFF4 ARL4C PLEC PID1 ITGA2 FRK KLF11 PPP1R14C INSIG2 PDZK1IP1 SRSF3 ZNF215 AGRN LDAF1 JOSD1 WDR36 FNDC3B C6orf132 FUBP1 NAV2 GABARAPL1 TMT1B DUSP1 NEURL3 NDRG1 KIF11 MAML2 MBNL2 BTG3 USP22 BRCC3 ACTG1 C1GALT1 KIAA0232 DENND2B DUSP3 UXS1 AOAH OAF GASK1B PPFIBP2 FAS EPS8L3 CSNK1G3 NFKBIZ RPGRIP1L ZC3H8 HINT3 HHLA2 CHAF1B RHOF SBDS PTPRB KIAA1217 DENND5A AK4 PPAT AMOTL2

Column: Table1.xlsx-table_S3-Unnamed_1
Genes (1008): EML4 PPP2R5B ALDH1A1 PPFIA1 FUT4 CASP10 CHRM3 DSC2 SLMAP AP4B1 SRGAP1 ITCH NOL8 ICAM1 KIRREL1 IL32 CYTH2 TUBA4A TRAF5 CDV3 BRCA1 MKNK2 PPFIBP2 ELOA GLDC ZBTB5 TFAM RFC3 IL6ST MMP7 FAM229A B4GALT1 HSPG2 LIPG MKI67 TINAGL1 PIM3 CYLD SEMA7A CXADR C9orf152 FOXA1 NEDD9 TACSTD2 SLCO4A1 IRF6 ADH1C PTPRN2 CYB5B FSTL3 CHMP1B MCM6 SIX4 GALE ROCK2 NUCKS1 SLC38A2 GPR39 SDC1 MT1X ATP10B PANX1 CTNNB1 MUC12 CCDC88A CDC50A MCM2 FA2H CXCL3 WDR76 HNRNPDL ZSWIM4 TNFSF10 ARHGAP11A EPB41L1 RAET1L ZSWIM6 KLF5 PRR15L MAT2A TRIP13 STAT5A MRTO4 PSAP EZH2 PARP1 POP1 SMURF1 TMEM127 KIAA1217 ATP11B UBC RND3 IFNGR1 ARNT XRCC2 HLA-F SPHK2 RAB20 ERO1A CD99 LIMK2 AHCYL2 E2F7 MORC4 ATXN2L SEH1L SRSF7 RETSAT MCM10 CNOT12 HAS3 MAP2K3 GCNT3 SRSF3 PHLDB2 FSTL1 SPINT1 PRKCSH PERP CD55 E2F3 TCF4 IRF1 SLC43A2 ARRDC3 NECAP2 PLA2G4C PLK2 TNFSF15 PKDCC NFKBIA SMAD3 MCM8 RAB9A PLEKHG1 DFFA PLD1 STK17A FAS PAICS ROR1 RFC4 GAREM1 POLR3H GEM CFLAR FRMD4B DKK1 HMGA2 FGFR2 MPV17L NCK2 PPP4R2 CYP4V2 GFPT1 EXO1 ATP2B4 ICOSLG KRT6B ARIH1 SLC16A1 ASPH POF1B CLIP2 BRPF3 ZC3H12A SOX4 AGPAT5 KLHDC7A BHLHE40 CNKSR3 ZC3H8 PSEN1 ZWINT FAM13B DNAJA1 GDAP1 B3GNT5 APPL2 UBAP1 AUNIP TBCEL STN1 GADD45A PDSS1 IFNAR1 BUB1B ID1 NFATC2 HK2 ANXA1 RAP1B PNPLA8 EHD4 NOP56 QKI FUBP1 XYLB GBP2 ILK WWTR1 EMB ZMIZ1 SLFN5 LRP8 SAMD5 PDZK1IP1 PGGHG TP53BP1 NCOA7 C6orf132 ARAP2 LMAN1 TNFRSF12A ATXN7L3B PIK3R1 ADAMTS15 ZBTB22 TNFAIP8 DUSP10 MMACHC RFFL CPEB4 PRMT5 DYNC1H1 KIAA0232 UCK2 EEF2 MBNL2 UPF3A GUCY1B1 TRIM15 NFKB2 ATP6V0E2 DPY19L1 NFIA ANKRD22 NUP35 GOLPH3L MMD QSOX1 OGFR CYP2U1 F11R TNFAIP2 KLHL3 FANCI RAB8B CYB5D1 BNIP5 HELZ2 ITGB8 CDC25A CIPC PKP2 PRRG1 CCL28 TMEM132A PAK1 GPX2 TC2N TRIM24 LIN7C BCL9L DUSP3 CXCL1 ZNF703 ARHGAP29 TYMS RASL11A WDR26 FBXL17 SLC37A1 PNPLA2 MYBBP1A PTPRH SLC7A6 AK4 GGCT TFAP2A IRAK2 CTSE FEM1C AOAH PFKFB4 GBP4 ITGAV TICRR RECQL4 PML ARHGEF38 LAMA3 SLC46A3 TAP1 BCAR1 HLA-E PTTG1IP ISX PEG10 UBE2Q2 BRCC3 CCDC138 FRK TGIF1 KIF1B PDZD8 CDKN2B PLEKHG3 BCL3 BCLAF1 SLC12A7 STAT3 SYNPO RNF11 LRIG3 ADRB2 ZMYND15 USP13 IFNAR2 SORBS1 IL15RA HINT3 FADS1 IL18 CCNA2 C3orf52 FAM107B RAC1 RASSF9 PTPRJ P4HA2 CEMIP RHOF ACTG1 MEX3C TMEM184B MCM3 BSDC1 PTPRF RASSF6 CXCL11 CPEB2 CHAF1A CRB3 LAMC2 TMEM139 HSPA5 ACTR1B MCM4 TRIB1 KIF11 CRISPLD2 ELF3 LRP1 OSGIN1 TBX19 RASEF MRTFA GLS PLCD1 CLDN12 VRK1 NCEH1 TRIM38 GPRC5A HNRNPA3 NOP58 SERINC2 TLNRD1 RHOV SIGMAR1 PCNA BORA CLSPN CTSS RRP15 TAGLN2 SYNGR3 ARHGAP31 CLDN7 TRIM14 CSNK1G3 OPTN PCF11 NUCLEOLIN NF2 CXCL6 TRIM31 MYO5A IFT52 MTMR10 CXCL8 MAST4 PDP1 IFRD1 HLA-A TFE3 SORL1 DAPP1 BRIP1 TGFBI TNFRSF10B PGM2L1 NAT10 SBDS POFUT1 CDC42EP1 DCBLD2 LPAR2 MACF1 SOCS2 SGPP2 RRM1 SCAF1 SDC4 PHACTR3 RCAN1 PDIA2 RBL1 CEP120 HIVEP2 VEGFA CAMKK1 TNIP1 GNPNAT1 BACE2 RAB32 SH3BP4 CLDN1 TOMM40 EPS8 MYO1E AFDN EPHA7 CXXC5 C2orf92 TM4SF1 EPS8L3 TMEM245 B4GALT5 NR4A1 SPNS2 EXTL2 RNF145 RFX5 SEMA4C PTPRB TRAF3 C9orf72 PHF3 CSNK1E REL ZBTB1 PAM LACTB MCM5 GPR63 TSC22D2 ANG RNF19A TRIM69 NIFK ESRP2 BHLHE41 PIP5K1B TM7SF2 CCNL1 RUVBL1 NFKB1 ASCL2 F2RL1 ATR VHL MAD2L1 SPTBN1 PSRC1 ENC1 BBC3 PPP1R15B XDH NECTIN2 APOL2 TMEM97 CTTNBP2NL HLA-B CAB39 PMAIP1 TBC1D10A DAPK1 PPP2R2A EPHB3 EXT1 DUOXA2 NT5E ZNF215 CCNI CLIC4 RAB36 UXS1 OTUD1 NEURL3 SLC2A1 LIPH SDCBP CEBPD TRA2B NET1 COBLL1 DUSP8 LRRC75A NEDD4 TNFAIP1 CDCA7 FGFBP1 SERTAD2 IL23A AFAP1L2 ANXA10 ARL4C CCL2 MAPK6 MAPRE3 CXCL16 HLA-C PPP1R14D RAB22A STEAP1 YWHAG INSIG2 FEN1 REV3L CCN2 AFF4 IGBP1 HPDL DEPP1 NOS2 YOD1 ENTPD7 DHCR24 LCN2 LMNB1 CAV1 GDI1 RIF1 PLEC LURAP1L SIK1 CENPF MUC13 SERPINB8 CYP1A1 NUDT4 SOS2 CANT1 CHD9 FGD6 ARHGAP5 LDAF1 EZR PNRC1 C1orf116 ARHGAP42 ADAM8 BTG1 FOXRED2 TPP2 DDA1 DCLRE1A BACH1 NTN4 DDX39A TMED4 HHLA2 RRM2 PHACTR2 ERBB3 CKAP4 CITED2 ATP1B1 TES EEPD1 TNFRSF21 CALCOCO2 PIGR TXNRD1 SAPCD2 MTMR4 CLDN2 TPX2 FOS RIPK4 SGPP1 KCNK1 CDH7 ST3GAL1 SRSF1 EGR1 CCSER2 F3 BEND3 RHOB CD59 SLC44A4 AFAP1 PPP1R15A EGFR GSTM4 SVIL VMP1 PTBP3 LPIN2 EEIG2 ALAS1 GRB10 AMOTL2 GCNT1 ZBTB18 DHODH CTDSPL ETS1 WDR12 MIS18BP1 CDK4 NOXO1 NAV2 RCL1 WDR35 PLEKHA1 H1-0 SLC9A1 DENND2B DNAJC2 ATF3 BMP4 BMP2 MAFF DUSP6 PRRG4 ITGA6 MAK16 PSMG1 TBC1D22B CLDN4 GABRE CXCL2 BCL10 ACTB GLIS3 ABTB2 KL PSME4 ANKRD1 CCDC9B G0S2 MAP1LC3B TICAM1 SESTD1 GUCY1A1 CGAS MSH2 IL1RAPL1 PIEZO1 WBP2 CGN TRIM16 BAZ1A BARD1 ICAM2 ZC3H12C AP1S3 RNF19B ZNF706 PIAS2 PLAUR HDAC9 FOXO1 CHAF1B MSH6 TRIM2 SLC12A4 IGSF3 LRG1 DTX2 CORO1A PPL SH3KBP1 SAV1 OTUB2 RETREG1 DHRS13 MAK TNS4 DUSP1 TPRN CNN3 UGCG PPARGC1B CHAMP1 IRF2BP2 KLF10 GJB2 NFE2L3 CACNG8 CNTRL LRIG1 SEC23A RPGRIP1L GASK1B RAP1GAP KRT80 PRIM1 DKC1 TFRC ARID5A ZFAND5 DUSP4 COL17A1 CDCP1 BDKRB2 SH3RF1 CMIP RLIG1 POLR1A CREB5 TUBB2A TPCN1 LIF KLF11 PLAU GRHL3 CENPU JUND GPT2 MACC1 APBA3 RABEP1 TNFRSF10D SLC25A19 RELA XPO4 TGFB3 TRIM29 CX3CL1 UBR4 DRAM1 ZBTB38 EIF1 CDCA7L RNF125 ARID5B MAML2 SNPH BIRC2 STX12 HOXA9 FKBP5 TAPBP CFTR LRRC31 NABP1 RAB38 CASP7 MYB SQSTM1 YBX3 USP12 LAMC1 SAT1 OAF DNAJB11 NFKBIZ ALDH1B1 MED15 AKAP12 ZBTB10 JAK1 SETDB2 FAM220A LYN ECE1 GTPBP2 HDGFL3 KRT23 KMT2E MGAT5 IGF2R PPTC7 ZSCAN31 PPP1R14C MGAT4A TNFAIP3 CHEK1 CDC42EP2 MAP7D1 PIMREG FN1 GABARAPL1 NDC1 RBMXL1 NASP PLIN2 GLRX EHHADH REN TFF1 TMPRSS2 RAD50 HNF4A RASSF4 PMEPA1 ELOVL6 CIC STC2 AP3M2 SELENOK PI4KB TFPI LZTS3 RAB30 ETV6 MCM7 TMCC3 CCNG1 TMEM70 KIFC1 LSS ZC3HAV1 PDE4B CCNE2 PARP4 NUP155 P4HA1 HACD3 NFE2L2 TGFA KCNJ2 CLDND1 AKAP1 TRPV6 FAM111B ARL5B BIRC3 BRCA2 CCNE1 SLC7A11 IFIH1 WDR43 TACC2 UPF2 STAP2 BTG3 CLCN3 HS3ST1 RTKN2 STK38L IRGQ ZBTB21 LEF1 C1GALT1 KLF6 ANKRD10 FOSL2 SGMS2 FRMD5 ID3 ZBED6 CHMP2B UBE2H GINS4 AKIRIN1 RAB11FIP1 AMD1 CKAP2 PPAT UROS HOXB3 TMT1B MSANTD3 TRIM21 WDHD1 MAPK14 THNSL1 SQLE STK40 XRCC3 JOSD1 SEC24A ITSN1 AGRN LHFPL2 USP53 TM9SF4 RELB PID1 SKP2 PPP2CB SKIL MGLL PUS7 SWAP70 DENND5A POLQ HOOK1 KIF13B PAK2 RAD51AP1 TRAFD1 MFHAS1 POU2F1 UBTF STIL CDK20 FUS STXBP6 IVNS1ABP TRABD2A HELLS PCYT2 LATS2 GPATCH2L ITGA2 USP22 APOL6 CFAP97 LTB EREG THRB GCH1 NDRG1 STK33 NINJ1 MTHFD1 MRPL3 RRP9 ARL14 GTF2H1 PYCR3 ERCC2 WDR36 JUN GEMIN4 LAMB3 IFNGR2 TJP1 CYP3A5 LRATD2 DTL TXLNG OXTR IFT88 SLC28A3 FAM217B RIPK2 BAIAP2L1 GART SLITRK6 KIAA1671 BMAL2 PLPP6 HNRNPD EIF2AK3 IFFO2 KHNYN DDR1 ITSN2 CCL20 CCND1 FILIP1L EFNA1 ALCAM POLR1G KPNB1 B2M CSRP1 SERINC3 PALLD RAP2B FBXO32 NFKBIE EIF1B MAP3K8 IL4R CARD10 QSER1 SAMD4A TNFRSF11A KCNK5 UNC119B CDR2 NUDT16 ERRFI1 MXD1 GINS2 NR1I2 SBNO2 NOX1 CD47 TNFRSF9 DAAM1 CBX5 ZNF367 USP54 DUSP16 FNDC3B DNAJB4 RIGI

Column: Table1.xlsx-table_S4-Supplementary_Table_4_Differentially_expressed_genes_in_enterocyte_medium_upon_bacterial_stimulation; Table1.xlsx-table_S4-Unnamed_1
Genes (64): TRIM31 PMEPA1 HMG20A DAPP1 GCNT1 ST6GAL1 GALNT5 CYP1A1 NFKBIA ALDH1A1 TNIP1 FOSL1 ALDH1A3 ADGRF1 CHP2 IL6ST SDC4 DUOXA2 GDF15 OPTN DKK1 ACOX2 TARBP1 CD55 HAS3 NRAS PPM1H CCL2 NFKB2 HDAC9 F3 NECAP2 DUSP5 TNFAIP3 CCL20 CXCL1 CXCL3 SLC7A11 IRAK2 TIPARP RELB ZC3H12A HMGCR NFKBIE NCOA7 SMAD3 ADH1C CYP1B1 SERPINB2 PLAU ICAM1 PRLR LMO7 ALDH1B1 BIRC3 ERICH5 RPL39 LAMC2 SQSTM1 IDH1 CXCL8 FA2H TNFAIP1 VWA2
